Paper: PMC11953091
Gene lists read by software from the paper's tables and supplementary files (Rummagene). Names were converted to human gene symbols, whatever the organism studied; row order is not kept.

Column: 12035_2025_Article_4695.nxml-Table_1-Gene
Genes (28): ADO, CAMLG, CCS, CNNM2, CTNND1, CYB5R1, DNM1, DPP10, ELP3, GGH, GLRA3, GNB1, GSTP1, ICA1L, ISLR2, KCTD8, LIME1, LXN, MLF1, MMAB, NAV1, NUDT2, PNPO, RNPEP, RWDD2B, SHD, SLC41A3, STAU1

Column: 12035_2025_Article_4695.nxml-Table_2-Exposure
Genes (8): ADO, CAMLG, CNNM2, DPP10, ICA1L, LXN, MMAB, PNPO

Column: 12035_2025_4695_MOESM1_ESM.xlsx-S2-Supplementary_Table_2_Results_of_the_discovery_insomnia_PWAS
Genes (1740): AACS, AADAT, AAGAB, AAK1, AAMDC, AARS1, AARS2, ABCA5, ABCA8, ABCB6, ABCB8, ABCB9, ABCC8, ABCF3, ABCG1, ABCG2, ABHD10, ABHD11, ABHD12, ABHD6, ACAA1, ACAA2, ACAD11, ACAD8, ACAD9, ACADM, ACADS, ACADSB, ACADVL, ACAP2, ACAT2, ACBD5, ACE, ACLY, ACO1, ACOT1, ACOT11, ACOT13, ACOT4, ACOT7, ACOT8, ACOX3, ACP1, ACP6, ACSF2, ACSF3, ACSL1, ACSS1, ACSS3, ACTN1, ACTN2, ACTR1B, ACY3, ACYP1, ADA, ADAM10, ADCK1, ADCY3, ADCY9, ADD1, ADGRG1, ADH1B, ADH5, ADHFE1, ADI1, ADK, ADO, ADPGK, ADPRHL1, ADSL, ADSS1, ADSS2, AFDN, AFG1L, AGL, AGPAT3, AGPAT5, AGPS, AIFM3, AK3, AK4, AK5, AKAP12, AKR1A1, AKR1B1, AKR1C1, AKR1C3, AKR7A2, AKR7A3, ALAD, ALCAM, ALDH16A1, ALDH18A1, ALDH1A3, ALDH1B1, ALDH2, ALDH4A1, ALDH5A1, ALDH6A1, ALDH7A1, ALDH9A1, ALG1, ALG11, ALG5, ALG8, ALKBH4, ALKBH7, ALPL, AMACR, AMPD3, AMPH, AMZ2, ANGEL1, ANKLE2, ANKMY2, ANKRD16, ANKRD29, ANKRD36C, ANO3, ANO5, ANO6, ANPEP, ANXA11, ANXA2, ANXA3, ANXA5, ANXA6, AP2A2, AP3B2, AP3D1, AP4E1, AP5M1, APIP, APMAP, APOH, APOL2, APPL2, APRT, AQP11, ARAP2, ARB2A, ARHGAP12, ARHGAP21, ARHGAP25, ARHGAP32, ARHGAP44, ARHGEF10, ARHGEF25, ARHGEF37, ARL2, ARL2BP, ARL3, ARL6IP5, ARMC10, ARMC6, ARMC9, ARNT2, ARSA, ARSB, ART3, AS3MT, ASAH1, ASAP2, ASAP3, ASL, ASPH, ASPHD1, ASRGL1, ASS1, ATAD1, ATAD3A, ATE1, ATG2B, ATG4B, ATG7, ATIC, ATL3, ATP13A1, ATP13A2, ATP1B3, ATP23, ATP5PO, AUH, AVEN, B3GAT3, B3GLCT, BAIAP3, BBOX1, BCAN, BCAT1, BCKDHA, BCL2L13, BCS1L, BDH1, BDH2, BHMT, BID, BKGD, BLMH, BLOC1S2, BLTP3A, BLTP3B, BLVRA, BLVRB, BNIP1, BOLA1, BORCS5, BORCS7, BPHL, BPNT1, C15orf40, C19orf53, C1QBP, C2CD2, C2CD2L, C2orf69, C2orf76, C3orf18, C5orf22, C9orf78, CA14, CA4, CA8, CAB39L, CACNA2D1, CACNA2D2, CACNA2D3, CADPS2, CALB2, CALCOCO1, CALU, CAMK1G, CAMK2D, CAMK2G, CAMKK1, CAMKK2, CAMLG, CAND2, CANX, CAPG, CAPN2, CAPN5, CAPRIN1, CARHSP1, CARM1, CARMIL1, CARS1, CARS2, CASP9, CAST, CAT, CBR1, CBR3, CBR4, CCDC127, CCDC136, CCDC25, CCDC32, CCDC6, CCDC90B, CCDC91, CCDC92, CCDC93, CCM2, CCS, CCZ1B, CD109, CD14, CD200, CD274, CD2AP, CD38, CD53, CD82, CDA, CDC16, CDC37L1, CDC42BPA, CDC42BPB, CDH13, CDH19, CDH6, CDK18, CDS1, CDS2, CEMIP2, CENPV, CEP41, CERS4, CES1, CFAP410, CFHR1, CGREF1, CHCHD6, CHGB, CHI3L1, CHKB, CHL1, CHMP1A, CHMP3, CHMP4A, CHN2, CHORDC1, CHRM3, CISD1, CISD2, CLCC1, CLGN, CLIP2, CLN5, CLPB, CLPP, CLYBL, CMBL, CMC2, CMPK1, CNDP2, CNNM2, CNPY2, CNPY4, CNTN2, CNTN5, CNTNAP3, COA1, COA4, COA6, COA7, COG6, COG7, COLGALT2, COMT, COMTD1, COPS7B, COQ3, COQ5, COQ6, COQ7, COQ9, CORO1C, CORO2A, CORO7, COX11, COX15, COX17, COX20, COX7A2L, CPLX1, CPM, CPNE1, CPNE2, CPNE3, CPNE4, CPNE8, CPOX, CPPED1, CPS1, CPT1A, CPT1C, CPT2, CPVL, CRACDL, CRAT, CRELD2, CRK, CRPPA, CRTAC1, CRYBG3, CRYL1, CRYM, CRYZ, CRYZL1, CSDC2, CSE1L, CST3, CSTB, CTBS, CTNNAL1, CTNND1, CTPS1, CTSB, CTSD, CTSF, CTSH, CTSZ, CTU2, CWF19L1, CXADR, CYB561, CYB5R1, CYB5R2, CYB5R3, CYBC1, CYBRD1, CYP4F11, CYP4X1, CYP7B1, CYSTM1, CZIB, D2HGDH, DAAM1, DAB2IP, DAGLB, DARS2, DBNL, DBR1, DBT, DCAF6, DCAKD, DCC, DCK, DCPH1, DCPS, DCTD, DCUN1D1, DCUN1D2, DCXR, DDAH1, DDHD1, DDT, DDX18, DECR1, DECR2, DENND4C, DEPDC5, DEPTOR, DGKA, DGKG, DGKQ, DGLUCY, DGUOK, DHODH, DHRS1, DHRS4, DHRS7, DHRS7B, DHTKD1, DIAPH1, DIP2A, DIP2B, DIPK1A, DIS3L2, DISP2, DLD, DLG1, DLGAP2, DMAC2L, DNAAF10, DNAAF9, DNAJA4, DNAJB1, DNAJC10, DNAJC11, DNAJC6, DNAL1, DNLZ, DNM1, DNM3, DOC2A, DOCK7, DOCK9, DPCD, DPH1, DPP10, DPP3, DPP7, DPY19L1, DPYSL4, DPYSL5, DSTYK, DTNBP1, DTYMK, DUS2, DUSP19, DUSP23, DUSP3, DUT, DYSF, EARS2, ECH1, ECHDC1, ECHS1, ECI1, ECI2, ECM1, EEF1AKMT1, EEFSEC, EFCAB7, EFEMP1, EFHD2, EFNA3, EFR3A, EGFR, EGLN1, EHD1, EHD4, EIF2A, EIF2AK4, EIF2B3, EIF2B5, EIF4E3, ELAPOR1, ELP1, ELP2, ELP3, EMB, EMILIN2, EML1, EML2, EML4, ENDOD1, ENDOG, ENO1, ENPP4, ENPP6, ENTPD2, EOGT, EPB41L2, EPDR1, EPG5, EPHB2, EPHX1, EPHX2, EPM2A, EPN2, EPS8, ERAP1, ERAP2, ERC1, ERCC2, ERICH5, ERLIN1, ERO1A, ESD, ESYT2, ETFA, ETFB, ETFDH, ETFRF1, ETHE1, ETNPPL, EVI5, EVI5L, EXOC6, EXOC6B, EXOG, FAAH, FABP1, FABP3, FAF1, FAH, FAHD1, FAHD2B, FAIM, FAIM2, FAM114A2, FAM120B, FAM131B, FAM151B, FAM162B, FAM171A1, FAM177A1, FAM185A, FAM221A, FAM234A, FAM47E-STBD1, FARP1, FARP2, FARS2, FARSB, FAS, FASTKD4, FASTKD5, FBLN7, FBP1, FBXO22, FBXO6, FCSK, FDPS, FDX2, FDXR, FECH, FER, FGGY, FHIP2B, FKBP1A, FLAD1, FLCN, FLNB, FLNC, FLOT2, FN3K, FN3KRP, FNBP1, FNDC3A, FOCAD, FOLH1, FOXRED1, FPGT, FRMD5, FRRS1L, FSCN1, FSD1, FSD1L, FTO, FTSJ3, FUCA1, FUCA2, FXN, FYCO1, GAA, GABRB1, GAK, GALC, GALM, GALT, GAMT, GAN, GANAB, GART, GAS2L1, GBA2, GCA, GCAT, GCDH, GCLM, GCSH, GDAP1, GDAP2, GDE1, GDI2, GDPD1, GDPGP1, GFER, GFM1, GFM2, GFRA1, GFUS, GGA3, GGCT, GGH, GGPS1, GIMAP4, GLB1, GLO1, GLRA3, GLRX, GLRX3, GLRX5, GLS, GLUD1, GM2A, GMFB, GMPPB, GMPR, GMPS, GNA12, GNAQ, GNAZ, GNB1, GNB1L, GNG8, GNPDA1, GOLGA3, GOPC, GOSR2, GOT2, GPC5, GPD1L, GPNMB, GPR180, GPR37L1, GPRIN3, GPSM1, GPT, GPX1, GPX4, GRAMD2B, GREM2, GRHPR, GRID1, GRN, GRWD1, GSDME, GSKIP, GSS, GSTM1, GSTM2, GSTM3, GSTM4, GSTM5, GSTO1, GSTP1, GSTT2B, GSTZ1, GTF3C3, GTPBP10, GUCY1A1, GUF1, GYS1, H1-0, H6PD, HAAO, HACD2, HACD3, HACL1, HACL2, HADH, HAGH, HARS1, HARS2, HBG2, HBS1L, HCLS1, HDDC2, HDDC3, HDGF, HDHD2, HDHD3, HDHD5, HEBP1, HEBP2, HEMK2, HEXB, HEXD, HHATL, HIBADH, HIBCH, HINT1, HINT2, HINT3, HIP1R, HLCS, HMBS, HMGCL, HMGCLL1, HNMT, HOGA1, HOMER2, HOOK1, HRAS, HSCB, HSD17B11, HSD17B12, HSD17B4, HSD17B7, HSDL2, HSP90AB1, HSP90B1, HSPA13, HTATIP2, HTR1A, HTT, HYI, IAH1, IBA57, ICA1, ICA1L, IDH1, IDH2, IDH3A, IDNK, IDUA, IFIT2, IFIT5, IFT27, IGFBP2, IGFBP7, IGLON5, IGSF21, IMPA1, INPP1, INPP4A, INPP4B, INPP5D, INPP5E, IQCB1, IQGAP1, IQSEC1, IQSEC3, IRAG1, IRAG2, ISLR, ISLR2, ISOC1, ISOC2, IST1, ISYNA1, ITGA1, ITGA6, ITGAM, ITM2C, ITPA, IVD, JAM2, JMJD7, KALRN, KATNAL1, KBTBD3, KCNAB2, KCNJ9, KCNK15, KCTD10, KCTD21, KCTD5, KCTD8, KHK, KIAA1549, KIF21B, KIFBP, KLHL3, KRR1, KSR1, KYAT1, KYAT3, L2HGDH, L3HYPDH, LACTB, LACTB2, LAMC1, LANCL1, LARS1, LARS2, LCLAT1, LCMT1, LDAH, LETMD1, LGALS3, LGALS8, LHPP, LIAS, LIG3, LIME1, LIMK1, LIMS1, LIN7A, LIPT2, LLGL1, LMAN1, LMAN2, LMBRD1, LMCD1, LMO7, LMOD1, LNPEP, LNPK, LONP1, LPA, LPCAT2, LPIN1, LRIG1, LRP1B, LRP4, LRPAP1, LRPPRC, LRRC40, LRRC57, LRRC8A, LRRFIP1, LSM6, LSP1, LSS, LUZP1, LXN, LY6H, LYN, LYPLA2, LYPLAL1, LYRM2, LYRM4, LYRM9, LYSMD1, LYZ, LZTFL1, MACF1, MADD, MAN2B2, MAN2C1, MANF, MAP1LC3A, MAP1LC3B, MAP1S, MAP2K2, MAP6, MAPDA, MAPK10, MAPRE1, MBLAC1, MBLAC2, MBOAT7, MCAT, MCCC1, MCEE, MCTP1, MCUB, MDH2, MDP1, ME1, ME3, MEAK7, MECR, MEGF9, MELTF, MERTK, MESD, METTL26, MFF, MFSD11, MGARP, MGMT, MGST1, MICAL1, MICAL3, MICU1, MIF, MIMS2, MIPEP, MISO1, MIX23, MKRN1, MKRN2, MLEC, MLF1, MLYCD, MMAA, MMAB, MMS19, MMUT, MOCS1, MOGS, MON1A, MON1B, MOXD1, MPI, MPP7, MPPED2, MPST, MPZ, MPZL1, MRAS, MRE11, MRI1, MRM3, MRPL1, MRPL10, MRPL39, MRPL9, MRPS27, MRS2, MSMO1, MSRA, MSTO1, MTAP, MTERF4, MTFMT, MTG2, MTHFD1, MTHFD1L, MTHFR, MTHFS, MTIF2, MTMR7, MTNAP1, MTPAP, MTRF1L, MTRR, MVD, MX1, MXRA7, MYCBP, MYH14, MYO18A, MYO6, MYOM2, MYORG, NAAA, NADK2, NAGK, NANS, NAP1L4, NAPA, NAPB, NAPRT, NARS2, NASP, NAV1, NAXD, NAXE, NCAM2, NCEH1, NCOA7, NDUFA6, NDUFAF1, NDUFAF2, NDUFAF5, NDUFAF6, NDUFB2, NDUFB9, NDUFS1, NECAB2, NECTIN1, NEK1, NEK4, NENF, NFAT5, NFU1, NFX1, NFXL1, NHERF2, NHLRC2, NID2, NIF3L1, NIPA1, NIPSNAP1, NIPSNAP2, NIPSNAP3B, NIT1, NIT2, NKIRAS1, NLRX1, NME1, NME1-NME2, NME7, NMNAT3, NMRAL1, NMRK1, NNT, NOP9, NOPCHAP1, NOS1, NOSTRIN, NPEPL1, NPM2, NQO1, NQO2, NRIP2, NRP1, NRP2, NRSN1, NSF, NSUN2, NT5C, NT5C1A, NT5C2, NT5C3A, NT5C3B, NT5DC3, NT5E, NTM, NTPCR, NUAK1, NUB1, NUBPL, NUCB2, NUDCD1, NUDCD2, NUDCD3, NUDT12, NUDT14, NUDT15, NUDT16, NUDT19, NUDT2, NUDT5, NUDT6, NUMB, NUP210, NWD2, NXN, OCLN, ODR4, OLA1, OMG, OPA1, OPA3, OPALIN, ORAI2, ORC4, OSBP2, OSBPL11, OSCP1, OSGEP, OSTM1, OXLD1, OXNAD1, OXSR1, P2RX7, P4HB, PAAF1, PABPC4, PACS1, PACSIN1, PACSIN2, PACSIN3, PAFAH1B2, PAG1, PAICS, PAK1, PAK4, PALM2AKAP2, PAM, PAM16, PANK2, PANK4, PANX1, PAPLN, PARL, PARP10, PARS2, PAWR, PBLD, PCK2, PCMT1, PCNT, PCP4L1, PCYOX1, PCYOX1L, PCYT1A, PDCD6IP, PDE1A, PDE1B, PDE2A, PDE4C, PDF, PDIA3, PDIA4, PDK1, PDK2, PDLIM2, PDLIM4, PDLIM5, PDPR, PDXDC1, PDXK, PEBP1, PENK, PEPD, PEX6, PFAS, PFKL, PFKM, PFKP, PGAM2, PGAM5, PGD, PGGT1B, PGM1, PGM2, PGM2L1, PGM3, PGP, PGS1, PHF3, PHGDH, PHYHD1, PI16, PIH1D1, PIK3CD, PIK3IP1, PIN1, PIP4K2A, PIP5K1B, PIP5KL1, PISD, PITRM1, PKIB, PLA2G4C, PLCB1, PLCB3, PLCD1, PLCD3, PLCG1, PLCL1, PLCXD3, PLD1, PLD2, PLEKHA1, PLEKHA2, PLEKHA6, PLEKHB1, PLEKHF2, PLEKHG3, PLEKHM2, PLEKHO2, PLGRKT, PLIN3, PLIN4, PLOD2, PLPP6, PLS1, PLSCR1, PLSCR4, PLXNA1, PLXNA2, PLXND1, PMM2, PMPCB, PNKD, PNMA8B, PNOC, PNP, PNPLA7, PNPO, POGLUT1, POGLUT3, POMGNT2, PON1, PON2, POR, PPA1, PPA2, PPAT, PPCDC, PPID, PPIH, PPIL1, PPIL3, PPL, PPM1F, PPOX, PPP1R14C, PPP1R16A, PPP1R3G, PPP2R2A, PPP2R5B, PPP2R5C, PPP3CC, PPTC7, PRDX1, PRDX3, PREP, PREX1, PRKCA, PRKCB, PRKCD, PRKG1, PRKN, PRMT3, PRODH, PRORP, PRPSAP1, PRTFDC1, PSAT1, PSEN1, PSMB4, PSMD5, PSMD9, PSMF1, PSMG1, PSPH, PTER, PTGES, PTGFRN, PTGR1, PTGR2, PTGR3, PTK2B, PTPA, PTPMT1, PTPN18, PTPRA, PTPRJ, PTRH1, PUSL1, PVR, PYCR3, PYGB, PYGM, PYROXD1, QDPR, QNG1, QPCT, QPRT, QRSL1, QTMAN, RAB23, RAB24, RAB27B, RAB29, RAB37, RAB3B, RAB3C, RAB3GAP2, RAB3IP, RAB40C, RAB5A, RAB5B, RAB8A, RAB8B, RABEP1, RABEPK, RABGGTB, RAD23B, RAF1, RALB, RANBP6, RANGAP1, RAPGEF3, RAPH1, RARRES2, RASA1, RASA2, RASA4B, RASAL1, RASGRF1, RBBP9, RBP1, RCAN1, RCHY1, RCN1, RCSD1, RDH11, RDH13, RDX, RECQL, REEP6, RELCH, RELL1, RETREG2, RETSAT, REXO2, RFK, RFT1, RGS6, RHBDF1, RHOQ, RHOT2, RHPN2, RIC8A, RIDA, RIGI, RILPL1, RINT1, RIOX2, RIPK2, RIPOR1, RLBP1, RMDN1, RMDN3, RMND1, RNF141, RNH1, RNPEP, ROBO1, ROCK2, RPA2, RPA3, RPAP1, RPE, RPL13, RPS9, RRAS2, RRM1, RRM2B, RRP12, RSU1, RTF2, RTN3, RUFY1, RUVBL1, RWDD1, RWDD2B, S100A1, S100A13, S100A4, S100B, SAA2, SACM1L, SAMD4A, SAMHD1, SAMM50, SARDH, SARM1, SARS2, SAT2, SBF1, SBF2, SCAMP5, SCCPDH, SCFD1, SCGN, SCLY, SCN4B, SCO2, SCP2, SCRG1, SCRN1, SCRN2, SCRN3, SCYL1, SDF4, SDHA, SDHAF4, SDR39U1, SDSL, SEC14L2, SEC23A, SEC23B, SEC23IP, SEC24C, SELENBP1, SELENOO, SEMA4D, SENP8, SERAC1, SERGEF, SERPINB8, SERPINB9, SESTD1, SFXN3, SFXN4, SFXN5, SGIP1, SGSH, SGTB, SH3BGRL2, SH3BGRL3, SH3GL2, SH3PXD2B, SHD, SHMT1, SHPK, SIDT1, SIK3, SIRAL1, SIRPA, SIRT3, SIRT5, SKIC3, SKIC8, SLC12A6, SLC13A5, SLC14A1, SLC15A2, SLC16A1, SLC16A7, SLC17A6, SLC1A4, SLC20A2, SLC24A4, SLC25A10, SLC25A12, SLC25A13, SLC25A15, SLC25A19, SLC25A22, SLC25A24, SLC25A29, SLC25A32, SLC27A2, SLC2A11, SLC2A5, SLC30A9, SLC33A1, SLC39A12, SLC41A3, SLC44A2, SLC4A8, SLC5A6, SLC6A17, SLC6A7, SLC7A6, SLC7A6OS, SLC7A8, SLK, SMCHD1, SMCR8, SMIM12, SMUG1, SNAP47, SNAP91, SNCG, SND1, SNPH, SNUPN, SNX1, SNX15, SNX16, SNX19, SNX25, SNX32, SNX5, SNX6, SOD2, SOD3, SORBS3, SORCS1, SORD, SPAG7, SPARCL1, SPATA20, SPR, SPRED1, SPRYD4, SQOR, SRA1, SRI, SRPRA, SRR, SRSF9, SSBP1, SSH1, SSTR2, STAM2, STAMBP, STARD5, STAT6, STAU1, STEAP2, STING1, STK39, STMN4, STOM, STON2, STRN, STX17, STX1A, STX2, STX4, STX6, STX8, STXBP5L, STXBP6, SUCLG1, SUCLG2, SULT1A1, SUMF2, SURF1, SUSD2, SUSD5, SV2C, SVIP, SWAP70, SYN3, SYNE1, SYNJ2, SYNM, SYNPO2, SYNPR, SYTL2, TAB1, TAC1, TAGLN3, TAMM41, TANGO2, TAOK3, TAPT1, TARS1, TARS3, TATDN1, TATDN3, TAX1BP3, TBC1D1, TBC1D10A, TBC1D13, TBC1D15, TBC1D22A, TBC1D4, TBC1D5, TBC1D9B, TBCB, TBCC, TBCD, TDRD7, TDRKH, TECPR1, TECPR2, TEFM, TELO2, TESC, TEX264, TFAM, TFB1M, TFG, TGOLN2, THBS4, THEM4, THG1L, THNSL2, THOP1, THRAP3, THSD7A, THTPA, THUMPD3, TIMCC, TIMM21, TIMM44, TIMM9, TIPRL, TK2, TKT, TM7SF2, TMA7, TMCC2, TMCC3, TMED5, TMED8, TMEM106B, TMEM109, TMEM120A, TMEM127, TMEM132A, TMEM141, TMEM143, TMEM150C, TMEM175, TMEM177, TMEM179B, TMEM229A, TMEM230, TMEM231, TMEM245, TMEM25, TMEM266, TMEM33, TMEM38A, TMEM43, TMEM51, TMEM65, TMEM70, TMEM94, TMTC4, TNC, TNFAIP2, TNS3, TOM1L2, TP53I3, TPBG, TPD52, TPD52L1, TPD52L2, TPMT, TPP1, TPP2, TPPP3, TPRG1L, TRAF3, TRAF6, TRAP1, TRAPPC12, TRAPPC5, TREX1, TRIM25, TRIM4, TRIM65, TRMT11, TRMT61B, TRNT1, TRPM3, TRPM4, TRPT1, TRPV2, TSFM, TSLIG3C, TSPAN14, TSPAN15, TSPAN2, TSPAN9, TSPO, TST, TSTD1, TTC19, TTC38, TTC5, TTL, TTLL12, TTYH3, TUBA4A, TUBA8, TXN, TXNDC17, TXNDC5, TXNL4A, TXNRD1, TXNRD3, TYK2, TYW5, UAP1L1, UBA2, UBE2F, UBE3B, UBQLN4, UBXN2B, UCHL3, UCKL1, UFL1, UFSP2, UGDH, UGT1A6, ULK3, UMPS, UNC45A, UPF3A, UQCC6, UQCR10, UROD, UROS, USP8, UVRAG, VAMP1, VAPB, VASN, VAT1L, VIPAS39, VKORC1, VPS13A, VPS13C, VPS36, VPS4A, VPS50, VSTM2A, VWA1, VWA5A, VWA8, WARS1, WARS2, WASHC2C, WASHC4, WBP2, WDFY1, WDR17, WDR41, WDR48, WDSUB1, WIPF1, WIPF3, WIPI1, WWOX, XRCC1, XRCC6, XYLB, YARS2, YES1, YOD1, YWHAB, ZC2HC1A, ZC3HAV1, ZDHHC20, ZFYVE1, ZMPSTE24, ZNF622

Column: 12035_2025_4695_MOESM1_ESM.xlsx-S3-Supplementary_Table_3_Results_of_the_confirmatory_insomnia_PWAS
Genes (1118): AACS, AAK1, AAMDC, AARS1, AARS2, ABCA5, ABCB8, ABCC1, ABCC4, ABCG2, ABHD10, ABHD11, ABL1, ACADM, ACADS, ACADVL, ACAP2, ACAT2, ACBD7, ACE, ACO1, ACOT1, ACOT11, ACOT4, ACOX1, ACOX3, ACP1, ACSF2, ACSF3, ACSS1, ACTN2, ACTR1B, ACYP1, ADA, ADAM10, ADCK1, ADCY3, ADD1, ADH5, ADHFE1, ADIRF, ADO, ADPGK, ADPRHL1, ADRA1A, ADSL, ADSS2, AGA, AGL, AGTPBP1, AIG1, AK3, AK4, AK5, AKAP12, AKAP8, AKR1A1, AKR7A3, AKT3, ALAD, ALCAM, ALDH16A1, ALDH18A1, ALDH1B1, ALDH2, ALDH5A1, ALDH6A1, ALDH7A1, ALDH9A1, ALG11, ALG2, ALKBH5, ALOX5, ALS2, AMACR, AMPD3, AMZ2, ANK1, ANKMY2, ANKRD16, ANKRD27, ANO6, ANXA11, ANXA4, ANXA5, AP1B1, AP2A2, AP3D1, APIP, APLNR, APMAP, APOL2, APPL1, APRT, ARF4, ARHGAP25, ARHGEF25, ARL3, ARL6IP5, ARMC10, ARNT2, ARPC1B, ARSA, ARSB, ART3, AS3MT, ASAH1, ASAP2, ASL, ASPHD1, ASRGL1, ASS1, ATE1, ATG4B, ATG7, ATIC, ATL3, ATP1B3, ATP5PO, ATP8A1, ATPAF2, ATXN3, AUH, B3GAT3, B3GLCT, BAIAP3, BANF1, BBOX1, BBS9, BCAN, BCAT1, BCAT2, BCL2L13, BCS1L, BDH2, BET1L, BHMT, BICD2, BID, BKGD, BLTP1, BLVRA, BLVRB, BMERB1, BMPR2, BNIP1, BOLA1, BPHL, C15orf40, C1orf52, C2CD2L, C2orf69, C2orf72, C2orf76, C3orf18, CA4, CAB39L, CACNA2D2, CALU, CAMKK2, CAMLG, CAND2, CANX, CAP2, CAPG, CARHSP1, CARM1, CARS1, CARS2, CARTPT, CAST, CAT, CAVIN1, CBR3, CBS, CCDC127, CCDC25, CCDC8, CCDC88A, CCDC91, CCDC92, CCP110, CCRL2, CCS, CCZ1B, CD109, CD200, CD38, CD82, CDC37L1, CDC42BPA, CDH13, CDH7, CEBPZOS, CEP41, CERS1, CES1, CFDP1, CHCHD2, CHCHD6, CHL1, CHMP4A, CHMP7, CISD2, CLCC1, CLGN, CLIP2, CLPTM1L, CLYBL, CNDP2, CNNM2, CNOT4, CNPY2, CNTN2, COA6, COA7, COL14A1, COL23A1, COMMD7, COMT, COMTD1, COQ10A, COQ3, COQ5, COQ7, COQ9, CORO1C, COX11, COX20, COX7A1, CPM, CPNE1, CPNE3, CPNE4, CPOX, CPPED1, CPT2, CPVL, CRABP1, CRAT, CRK, CRLF3, CROCC, CRPPA, CRTAC1, CRYL1, CRYZ, CSDC2, CSE1L, CSRP2, CTNNAL1, CTNND1, CTPS1, CTSB, CTSH, CTSZ, CUL9, CWC22, CWC27, CYB5R3, CYBC1, CYBRD1, CYP4F11, CYP4X1, CYSTM1, CZIB, D2HGDH, DAGLB, DARS2, DBNL, DBT, DCAF6, DCAKD, DCPH1, DCPS, DCUN1D2, DDHD1, DDT, DECR2, DEPTOR, DGKB, DGKE, DGKQ, DGLUCY, DGUOK, DHODH, DHRS1, DHRS11, DHRS4, DHRS7, DHRS7B, DHTKD1, DHX36, DIABLO, DIAPH1, DIP2A, DIP2B, DIS3L2, DLD, DLG1, DLGAP2, DMAC2, DMAC2L, DNAH9, DNAJA4, DNAJB1, DNAJB4, DNAJC13, DNM1, DNM1L, DNPH1, DOC2A, DOCK9, DPAGT1, DPCD, DPP3, DPP7, DPYSL4, DPYSL5, DSTYK, DTYMK, DUSP23, EARS2, ECH1, ECHS1, ECI1, ECI2, EEF1AKMT1, EEFSEC, EEPD1, EFEMP1, EFHD2, EFNB2, EHD2, EHD4, EIF2AK4, EIF5B, ELAPOR1, ELP2, ELP3, EMB, EMC1, EMC2, EMILIN2, EML1, ENDOG, ENPEP, ENPP4, ENTPD3, EPB41, EPB41L2, EPG5, EPHX1, EPHX2, EPHX4, EPM2A, EPS8L2, ERAP1, ERICH3, ERICH5, ERLIN1, ESYT1, ESYT2, ETFA, ETFB, ETHE1, EXOC6B, EXOG, FAAH, FAH, FAHD2B, FAM114A2, FAM120B, FAM131B, FAM171A1, FAM185A, FAM221A, FAM91A1, FARP2, FARS2, FARSB, FAS, FASTKD4, FASTKD5, FBLN7, FBP1, FBXO3, FBXO6, FCGBP, FDPS, FDX2, FDXR, FECH, FGGY, FLOT2, FMNL1, FN3KRP, FNBP1, FOLH1, FPGT, FSD1, FTSJ3, G6PC3, GAA, GAK, GALC, GALK2, GALM, GANAB, GART, GBA2, GCAT, GCDH, GDA, GDAP1, GDI2, GDPD1, GDPGP1, GFAP, GFM1, GFM2, GFUS, GGCT, GIMAP4, GLB1, GLG1, GLO1, GLRX, GLRX5, GLUD1, GMPPB, GMPR, GMPR2, GNB1L, GNB4, GNG8, GNPDA1, GOLGA3, GOPC, GOT2, GPC5, GPD1L, GPN2, GPNMB, GPRIN3, GPSM1, GPT, GPX1, GPX4, GRIA4, GRID1, GRIN2B, GRWD1, GSDMD, GSDME, GSTM1, GSTM2, GSTM3, GSTM5, GSTO1, GSTP1, GSTT1, GSTT2B, GSTZ1, GTF2F1, GTF3C1, GTPBP10, GUF1, H6PD, HAAO, HABP4, HACL1, HADH, HAGH, HARS1, HBS1L, HDDC2, HDHD2, HDHD3, HEBP1, HECTD4, HEMK2, HEPACAM, HEXA, HHATL, HIBADH, HIBCH, HID1, HIKESHI, HINT1, HINT3, HIP1R, HMGCL, HNMT, HNRNPK, HSD17B12, HSD17B4, HSDL2, HTATIP2, HYI, HYPK, IAH1, IBA57, ICA1L, IDH1, IDH3A, IDNK, IFI30, IFIT1, IFIT2, IFIT3, IFIT5, IGFBP7, IL16, IMMT, IMPA1, INPP4A, INPP5E, IPCEF1, IPO7, IQGAP1, IQSEC1, IRAG1, ISCU, ISLR, ISOC1, ISOC2, IST1, ITGA6, ITPA, IVD, JAM2, JMJD7, KATNAL1, KCNJ10, KCTD21, KDELR1, KHDRBS2, KHK, KIAA1549, KIF21B, KIF5C, KYAT3, L2HGDH, L3HYPDH, LACTB, LACTB2, LAMC1, LARS1, LARS2, LASP1, LCLAT1, LDAH, LDB3, LGALS3, LGMN, LHPP, LIAS, LIME1, LMAN1, LMO7, LMOD1, LNPEP, LNPK, LONP1, LPCAT1, LPCAT2, LRP4, LRPAP1, LRRC40, LRRFIP1, LSM6, LSP1, LSS, LXN, LYPLAL1, LYRM2, LYRM4, LYRM9, LYZ, MACROD2, MADD, MAN2B2, MAN2C1, MANF, MAP1LC3A, MAP1S, MAP2K2, MAP2K5, MAP6, MAPK8IP3, MCCC1, MCEE, MCUR1, ME1, ME3, MEAK7, MECR, MERTK, MESD, MFAP1, MFF, MFSD11, MFSD6, MGARP, MGMT, MGST1, MGST3, MICAL1, MICAL3, MIF, MIMS2, MIPEP, MISO1, MIX23, MKRN1, MKRN2, MLC1, MLF1, MLYCD, MMAA, MMAB, MMUT, MOCS1, MOCS2, MOXD1, MPI, MPP3, MRE11, MRGPRF, MRI1, MRPL1, MRPL9, MRPS27, MRS2, MSTO1, MT1E, MT1G, MTAP, MTERF4, MTFMT, MTFP1, MTHFD1, MTHFR, MTPAP, MTRF1L, MTRR, MTSS2, MVD, MVK, MX1, MXRA7, MYO1B, MYO6, MYOF, NAAA, NACC1, NADK2, NAGA, NAGK, NANS, NAPRT, NARS2, NAV1, NAXD, NAXE, NCAN, NCK1, NCOA7, NDUFAF1, NDUFAF2, NECAB2, NEU3, NFU1, NFXL1, NGEF, NHLRC2, NIBAN2, NIF3L1, NIPSNAP1, NIPSNAP2, NIPSNAP3A, NIT1, NIT2, NKAIN3, NLRX1, NME1, NME2, NME7, NMNAT3, NMRAL1, NMRK1, NOPCHAP1, NPM2, NQO1, NQO2, NT5C1A, NT5C2, NT5C3B, NT5DC3, NT5E, NTM, NTPCR, NUAK1, NUBPL, NUDCD1, NUDCD3, NUDT14, NUDT16, NUDT18, NUDT19, NUDT2, NUDT6, NUP210, NXN, ODR4, OGFOD2, OPA1, OPA3, OPLAH, ORC4, OS9, OSBPL8, OXSR1, P2RX7, PACSIN2, PACSIN3, PADI2, PAICS, PALD1, PALM, PALM2AKAP2, PANK2, PANK4, PANX1, PARL, PBLD, PBXIP1, PCBD1, PCK2, PCM1, PCMT1, PDCD6IP, PDE4C, PDF, PDIA4, PDK1, PDLIM2, PDLIM4, PDLIM5, PDXDC1, PDXK, PEF1, PEPD, PEX6, PFAS, PFKM, PFKP, PGD, PGM1, PGM2, PGM2L1, PGM3, PGP, PGS1, PHACTR4, PHYHD1, PHYKPL, PI16, PIK3CD, PIP4K2A, PIP5KL1, PISD, PITPNM1, PITRM1, PLA2G4C, PLCB3, PLCG1, PLCXD3, PLD2, PLEKHA1, PLEKHA2, PLEKHB1, PLGRKT, PLIN4, PLPP3, PLS1, PLSCR4, PLXND1, PMM2, PNMA8B, PNP, PNPLA7, PNPO, POGLUT1, POMGNT2, PON1, PON2, POR, PPA2, PPAT, PPFIA1, PPFIA3, PPID, PPIG, PPIL3, PPM1F, PPOX, PPP1R14C, PPP1R7, PPP2R5B, PPP2R5C, PPP3CC, PREP, PREX1, PRKCA, PRKCB, PRKCD, PRKCI, PRKG1, PRUNE1, PSEN1, PSMB4, PSMD5, PSMD9, PSMF1, PSPH, PTGDR2, PTGES2, PTGR1, PTGR2, PTGR3, PTPA, PUSL1, PXK, PYCR3, PYGB, PYGM, QNG1, QPRT, QRSL1, RAB23, RAB27B, RAB31, RAB3B, RAB4A, RAB4B, RAB5A, RAB5C, RABEP1, RAD23B, RAE1, RASA2, RASA3, RBP1, RCHY1, RCN1, RDH11, RDH13, RECQL, REEP6, REPS1, RETREG2, RETSAT, RGS7BP, RHOT2, RIC8A, RIDA, RIMOC1, RINT1, RIPK2, RIPOR1, RLBP1, RMDN1, RMDN3, RMND1, RNF141, RNF213, RNH1, RNPEP, ROBO2, RPAP1, RPE, RRAGA, RRAGD, RRM2B, RSU1, RTCA, RTF2, S100A1, S100A13, S100A4, S100B, SAA2-SAA4, SAP30BP, SARDH, SARM1, SART3, SAT2, SCARF1, SCCPDH, SCLY, SCO2, SCPEP1, SCRG1, SCRN1, SCRN2, SCRN3, SDHAF4, SDR39U1, SEC23IP, SEMA4D, SENP8, SERAC1, SERGEF, SERPINB9, SESTD1, SFXN3, SFXN4, SFXN5, SH3PXD2B, SHISA7, SHMT1, SHPK, SIRAL1, SIRPA, SIRT3, SIRT5, SLC14A1, SLC15A2, SLC16A7, SLC17A5, SLC17A6, SLC1A4, SLC20A2, SLC22A5, SLC25A10, SLC25A12, SLC25A15, SLC25A24, SLC25A26, SLC25A27, SLC25A32, SLC25A40, SLC27A1, SLC27A2, SLC2A11, SLC2A5, SLC30A9, SLC33A1, SLC39A11, SLC41A3, SLC5A6, SLC66A2, SLC67A1, SLC7A5, SLC7A8, SLK, SMIM8, SNAP47, SNAP91, SNCG, SNX15, SNX19, SNX30, SNX32, SNX6, SOAT1, SORD, SPAG7, SPARCL1, SPATA20, SPRYD4, SQOR, SRPRB, SRR, SSTR2, STAM2, STAMBPL1, STARD5, STAT6, STING1, STOM, STX16, STX17, STX2, STX6, STX8, STXBP6, SUCLG2, SUGP2, SUGT1, SULT1A1, SURF1, SUSD5, SV2C, SVIP, SWAP70, SYN3, SYNJ1, SYNM, SYNRG, SYT1, TAMM41, TANGO2, TAOK3, TAPT1, TARS3, TBC1D1, TBC1D13, TBC1D15, TBC1D4, TBC1D9B, TBCD, TBCE, TCP11L1, TECPR2, TERF2IP, TESC, TEX264, TFAM, TFG, TGFB1I1, TGM2, TGOLN2, THAP4, THBS4, THEM4, THEM6, THEMIS, THG1L, THNSL2, THTPA, THUMPD3, TIMM44, TIPRL, TMA16, TMCC2, TMED5, TMED8, TMEM106B, TMEM109, TMEM132E, TMEM245, TMEM43, TMEM51, TMEM65, TNC, TOM1L2, TOR1AIP1, TP53I3, TPBG, TPD52L1, TPM3, TPMT, TPRG1L, TRAF3, TRAP1, TREX1, TRIM21, TRIM25, TRIM47, TRMT61B, TRMU, TRNT1, TRPM3, TRPV2, TSFM, TSPAN14, TSPAN4, TSPAN9, TSTD1, TTC19, TTC38, TTC39B, TUBA8, TWF2, TXN, TXNL4A, TYK2, TYMP, UAP1L1, UBE2L6, UBXN2B, UCHL3, ULK3, UMPS, UQCC6, UQCR10, VAC14, VAMP1, VAPB, VIPAS39, VKORC1, VPS13C, VPS36, VPS37C, VPS4A, VWA5A, VWA5B2, VWA8, WARS1, WARS2, WDFY1, WDR47, WDR6, WDSUB1, WIPF3, WIPI1, WIPI2, WWOX, XAB2, XPNPEP3, YARS2, YOD1, ZC2HC1A, ZFYVE19, ZMPSTE24

Column: 12035_2025_4695_MOESM1_ESM.xlsx-s5-Supplementary_Table_5_Results_of_the_2-sample_pQTL_MR_on_insomnia
Genes (568): AACS, AAMDC, AARS2, ABCA5, ABCB8, ABCG2, ABHD10, ABHD11, ABHD12, ACADM, ACADS, ACE, ACO1, ACOT1, ACOT11, ACOT2, ACOT7, ACOT8, ACOX3, ACP1, ACTR1B, ACY3, ACYP1, ADA, ADCK1, ADH5, ADHFE1, ADO, ADSL, AGL, AK3, AK5, AKR1A1, AKR7A2, ALDH16A1, ALDH18A1, ALDH1A3, ALDH1B1, ALDH2, ALDH4A1, ALDH5A1, ALDH9A1, ALKBH7, AMACR, AMPD3, AMZ2, ANKMY2, ANO5, ANXA11, ANXA5, ANXA6, AP5M1, APIP, APOL2, APRT, ARB2A, ARHGAP25, ARHGEF37, ARL2BP, ARMC10, ARSA, ARSB, ASL, ASPHD1, ASRGL1, ASS1, ATE1, ATG7, ATIC, ATP13A1, ATP1B3, AUH, BAIAP3, BBOX1, BCAN, BCL2L13, BDH1, BKGD, BLVRA, BNIP1, BOLA1, BPHL, BTN2A1, BTN2A2, C15orf40, C2CD2L, C2orf69, C2orf76, CA4, CAB39L, CALCOCO1, CALU, CAMLG, CAND2, CAPG, CARS2, CAST, CBR3, CBR4, CCDC127, CCDC91, CCDC92, CD200, CD274, CD38, CD82, CDH13, CES1, CFHR1, CHCHD6, CHL1, CISD2, CISD3, CKAP4, CLGN, CLYBL, CMC2, CMPK1, CNNM2, CNPY2, CNTN5, COA6, COMT, COMTD1, COQ3, COQ5, COQ6, COQ7, COQ9, CORO1C, CPNE1, CPNE3, CPOX, CPT2, CPVL, CRTAC1, CRYZ, CSDC2, CTSB, CTSH, CWF19L1, CYB5R3, CYBRD1, CYSTM1, CZIB, D2HGDH, DARS2, DBNL, DBT, DCAF6, DCC, DCK, DDT, DDTL, DECR1, DECR2, DEPTOR, DGKQ, DHODH, DHRS1, DHRS11, DHRS4, DHRS4L2, DHRS7, DHTKD1, DISP2, DMAC2L, DNAJA4, DNM3, DPP10, DPP3, DPYSL4, DPYSL5, DUSP23, EARS2, ECH1, ECHS1, ECI1, ECI2, ELAPOR1, EML2, ENPP4, EPHX2, EPS8L2, ERAP1, ERLIN1, ESD, ETHE1, FAAH, FABP1, FAH, FAM114A2, FAM120B, FAM162B, FAM171A1, FAM185A, FAM221A, FARP2, FARSB, FAS, FASTKD4, FASTKD5, FCGBP, FDPS, FDXR, FECH, FLOT2, FN3KRP, FUCA2, FXN, GAA, GALC, GALM, GALT, GART, GBA2, GCAT, GCDH, GDPD1, GDPGP1, GFM2, GFRA1, GGCT, GIMAP4, GLB1, GLRX5, GMPPB, GNA12, GNB1L, GNG8, GOLGA3, GOPC, GOT2, GPD1L, GPNMB, GPRIN3, GPSM1, GPX1, GPX4, GRID1, GRWD1, GSTM1, GSTM2, GSTM3, GSTM5, GSTO1, GSTP1, GSTT1, GSTT2, GSTZ1, GTPBP10, GUF1, HAGH, HBG2, HBS1L, HDDC2, HDHD3, HEBP1, HEMK2, HEXB, HHATL, HIBADH, HIBCH, HINT1, HMBS, HMGCL, HNMT, HSD17B12, HSD17B4, HSDL2, HYI, ICA1L, IDH3A, IDUA, IFIT5, IFT27, INPP1, ITPA, JAM2, JMJD7, KCNJ9, KHK, KIF21B, L2HGDH, L3HYPDH, LACTB, LACTB2, LARS1, LARS2, LCLAT1, LGALS3, LIN7A, LMAN1, LMBRD1, LONP1, LPCAT2, LRPAP1, LRPPRC, LRRC40, LSP1, LSS, LXN, LY6H, LYPLAL1, LYRM2, LYRM4, LYRM9, LZTFL1, MADD, MAN2B2, MAN2C1, MAP1S, MAP6, MBLAC1, MCCC1, MCEE, MCTP1, ME1, MECR, MGMT, MGST1, MICAL1, MIF, MIMS2, MIPEP, MISO1, MKRN1, MKRN2, MLYCD, MMAA, MMAB, MMUT, MOCS2, MPI, MPZ, MRI1, MRPL10, MRS2, MTAP, MTHFR, MTPAP, MTRF1L, MVD, MYO6, MYOM2, NAAA, NANS, NDUFA6, NDUFAF1, NDUFAF2, NDUFB9, NECAB2, NFXL1, NIPSNAP3B, NIT1, NIT2, NME1, NME7, NMNAT3, NMRAL1, NOPCHAP1, NQO1, NQO2, NT5C1A, NT5DC3, NT5E, NTPCR, NUDCD1, NUDCD3, NUDT16, NUDT19, NUDT2, NUDT6, OSCP1, OXNAD1, P2RX7, PACSIN2, PANK2, PANK4, PARL, PBLD, PCMT1, PDF, PDIA4, PDLIM2, PDLIM4, PEPD, PFAS, PFKL, PFKM, PGAM2, PGM1, PGM2, PGM3, PGS1, PHYHD1, PI16, PIP4K2A, PIP5KL1, PITRM1, PLA2G4C, PLCG1, PLCL1, PLEKHA2, PLSCR4, PMM2, PNPO, PPA2, PPAT, PPID, PPIL1, PPIL3, PPOX, PPP2R5C, PPP3CC, PRKG1, PRODH, PRTFDC1, PSAT1, PSMB3, PSMB4, PSMD5, PSMD9, PTER, PTGR1, PTGR2, PTGR3, QNG1, QPRT, QRSL1, RAB27B, RAB37, RAB3D, RABEP1, RASA1, RASA2, RBBP9, RCN1, RCSD1, RELCH, RETSAT, RFT1, RGS6, RHOT2, RIPK2, RLBP1, RMND1, RNF141, RNH1, RNPEP, RPE, RRM2B, RTF2, S100A13, SAMD4A, SAMM50, SARM1, SAT2, SCFD1, SCLY, SCO2, SCRG1, SCRN2, SCRN3, SDR39U1, SEC23IP, SELENBP1, SENP8, SERPINB9, SFXN3, SFXN4, SFXN5, SGTB, SH3PXD2B, SHMT1, SHPK, SIDT1, SIRPA, SIRT5, SLC14A1, SLC15A2, SLC16A7, SLC1A4, SLC20A2, SLC25A12, SLC25A24, SLC2A11, SLC2A8, SLC6A17, SLC7A8, SNCG, SNX15, SNX32, SOD3, SPAG7, SPATA20, SPRYD4, SRR, SRSF9, STARD5, STXBP6, SULT1A1, SULT1A2, SURF1, SUSD5, SWAP70, SYN3, SYNM, TAMM41, TARS3, TATDN3, TBC1D1, TBC1D13, TBC1D9B, TBCC, TBCD, TDRD7, TESC, TFG, THEM4, THEMIS, THG1L, THNSL2, TIMM21, TIMM44, TIPRL, TKT, TMA16, TMED8, TMEM106B, TOM1L2, TP53I3, TPD52L1, TPMT, TRAP1, TRIM25, TRIM47, TRIM65, TRMT61B, TRNT1, TRPV2, TSFM, TSTD1, TTC38, TTC5, TTLL12, TXN, TXNRD2, TYK2, UCHL3, ULK3, UMPS, UPF3A, UQCR10, UROS, VAPB, VIPAS39, VPS13C, VPS36, VWA5A, VWA8, WARS2, WDSUB1, WIPF3, WIPI1, WWOX, YARS2, ZMPSTE24
